Source: Rummagene, which extracts columns of genes from supplementary tables. Genes are given as human symbols even where the study used another organism, and not in the table's order.

Genes (9): ERGIC3, AKT2, SNAI2, CDH1, RHOA, APC, TRPS1, SNAI1, DICER1
Column: cjc-33-03-140.nxml--Downstream_target_s
Caption: the suppression of AKT2 in hepatocellular carcinoma[32]. miRNAs associated with EMT are summarized in **Table 1**  MicroRNAs (miRNAs) associated with epithelial-mesenchymal transition (EMT)ZEB1/2, SNAI2SNAI1/2SNAI2, TGFβR2ZEB1/2SNAI1SNAI2SNAI1, ZEB2AKT2CDH1DICER1TRPS1RHOABimPTEN, SMAD7APCp120 cateninERGIC3

Paper: PMC3966144
